Paper: PMC7163917
Source: Rummagene, which extracts columns of genes from supplementary tables. Genes are given as human symbols even where the study used another organism, and not in the table's order.

Column: v1.xml-Table_4-PTPs
Genes (6): DUSP3 PPM1B PPM1G PRL PTPN1 PTPN5
